Paper: PMC7304315
Source: Rummagene, which extracts columns of genes from supplementary tables. Genes are given as human symbols even where the study used another organism, and not in the table's order.

Column: medscimonitbasicres-26-e924203.nxml--Gene
Caption: the negative value, the more stable it is. The docking results are shown in **Table 4**  Molecular docking results of core targets and active components of ATRARESR1PPARGINSRNR3C1JAK2PTPN1PRKACAMETMAPK14ABL1MAP2K1CASP3
Genes (13): ABL1 AR CASP3 ESR1 INSR JAK2 MAP2K1 MAPK14 MET NR3C1 PPARG PRKACA PTPN1
